Gene lists read by software from the paper's tables and supplementary files (Rummagene). Names were converted to human gene symbols, whatever the organism studied; row order is not kept.

Genes (66): ABCC8, ACADSB, AGL, AIRE, APC, ARSA, ASPA, ATM, BCHE, BCKDHB, BLM, C7, CCM2, CERKL, CFTR, CLRN1, CNGA3, CTNS, CYP11B1, CYP11B2, CYP21A2, CYP26A1, DCXR, DHDDS, DLD, DSG4, DYSF, ELP1, EYS, FANCA, FANCC, FKTN, GALT, GNE, HEXA, HFE, HOGA1, HPS3, LCA5, LDLR, LIPA, LMAN1, LOXHD1, MAK, MCOLN1, MED17, MEFV, MLC1, MSH2, MTHFR, NDUFS6, NEB, OPA3, PABPN1, PAH, PHGDH, PRNP, PYGM, RPE65, SAMD9, SCN2A, SEC23B, SLC7A9, TMEM216, TYR, ZNF469
Column: 439_2012_1235_MOESM1_ESM.xls-Sheet1-Gene
Caption: Supplementary Table 1 Annotation of founder mutations in Jewish communities, based in part on information in the Israeli National Genetic Database http://www.goldenhelix.org/server/israeli/ and supporting literature and online databases. (XLS 51 kb)

Paper: PMC3543766
